Source: Rummagene, which extracts columns of genes from supplementary tables. Genes are given as human symbols even where the study used another organism, and not in the table's order.

Genes (30): ADCYAP1R1 ADORA3 ADRA1B ADRA2A ADRA2B ADRA2C ADRB1 ADRB2 AGTR1 APLNR AVPR1A AVPR1B AVPR2 BDKRB1 BDKRB2 BRS3 C3AR1 C5AR1 C5AR2 CALCR CCKAR CCKBR CCR1 CCR10 CCR2 CCR3 CCR4 CCR5 CCR6 CCR7
Column: jm2c00956_si_001.pdf-0-Unnamed_0
Caption: jm2c00956_si_001.pdf

Genes (35): CMKLR2 FFAR4 GLP2R GPR119 GPR35 GRPR HCAR2 HCAR3 HCRTR1 HCRTR2 HRH1 HRH2 HRH3 HRH4 HTR1A HTR1B HTR1E HTR1F HTR2A HTR2C HTR5A KISS1R LHCGR LPAR5 LTB4R MC1R MC3R MC4R MC5R MCHR1 MCHR2 MLNR MRGPRX1 MRGPRX2 QRFPR
Column: jm2c00956_si_001.pdf-0-Unnamed_1
Caption: jm2c00956_si_001.pdf

Genes (40): ACKR3 CCR8 CCR9 CHRM1 CHRM2 CHRM3 CHRM4 CHRM5 CMKLR1 CNR1 CNR2 CRHR1 CRHR2 CX3CR1 CXCR1 CXCR2 CXCR3 CXCR4 CXCR5 CXCR6 DRD1 DRD3 DRD4 DRD5 EDNRA EDNRB F2R F2RL1 F2RL3 FFAR1 FPR1 FPR2 FSHR GPR183 LPAR2 LPAR3 PTGDR2 S1PR2 S1PR3 S1PR4
Column: jm2c00956_si_001.pdf-1-Unnamed_0
Caption: jm2c00956_si_001.pdf

Genes (41): MTNR1A NMBR NMUR1 NPBWR1 NPBWR2 NPFFR1 NPY1R NPY2R NTSR1 OPRD1 OPRK1 OPRL1 OPRM1 OXER1 OXTR P2RY1 P2RY11 P2RY12 P2RY2 P2RY4 P2RY6 PRLHR PROKR1 PROKR2 PTAFR PTGER2 PTGER3 PTGER4 PTGFR PTGIR PTH1R PTH2R RXFP3 SCTR SSTR1 SSTR2 SSTR3 SSTR5 TACR1 TACR2 TACR3
Column: jm2c00956_si_001.pdf-1-Unnamed_1
Caption: jm2c00956_si_001.pdf

Genes (6): GALR1 GALR2 GCGR GHSR GIPR GLP1R
Column: jm2c00956_si_001.pdf-2-Unnamed_0
Caption: jm2c00956_si_001.pdf

Genes (5): TBXA2R TRHR UTS2R VIPR1 VIPR2
Column: jm2c00956_si_001.pdf-2-Unnamed_1
Caption: jm2c00956_si_001.pdf

Paper: PMC9791665
